Source: Rummagene, which extracts columns of genes from supplementary tables. Genes are given as human symbols even where the study used another organism, and not in the table's order.

Genes (15): ATP7B, BCKDHB, C8B, CYP24A1, DHCR7, F7, GJB2, LIPA, MEFV, NEB, OTOG, PAH, SLC26A2, TYR, WDR35
Column: nwae326.nxml-Table_1-Gene

Paper: PMC11533896
